Gene lists read by software from the paper's tables and supplementary files (Rummagene). Names were converted to human gene symbols, whatever the organism studied; row order is not kept.

Genes (35): ASB6, BCAT2, DCAF1, DCAF13, DDX56, DHX40, EFEMP1, FAR1, FCF1, GNL3L, JAK1, LDLR, LGALS3BP, MAP7D1, MET, NSA2, PARP4, PDCD4, POLR2A, POLR2B, PRSS56, ROMO1, RPS19BP1, RRP36, SCD, SDF4, SLC12A2, SLC1A3, SLC39A14, SLX9, TIMM17A, TLE5, TSPYL1, TXNL1, ZWINT
Column: mmc2.xlsx-Sheet1-Gene_Name
Caption: See also Figure S4 and Tables S1 and **S2**  Table S2. Proteins that Are Reproducibly Depleted by >25% after FA Exposure, Related to Figure 4

Paper: PMC5457488
